Paper: PMC8485137
Source: Rummagene, which extracts columns of genes from supplementary tables. Genes are given as human symbols even where the study used another organism, and not in the table's order.

Column: fgene-12-708275.nxml--mRNA
Caption: and TRPM5; and DLX6-AS1, hsa-miR-346, and BIRC7. The results of prediction are shown in **Table 6**  CeRNA (long non-coding RNA [lncRNA]-micro RNA [miRNA]-messenger RNA [mRNA]) prediction score analysis using the integrated dataKIF17SHANK1OPN4NEURL1BTRPM5BIRC7OR4C3NUPR1NMNAT2CPEB1
Genes (10): OR4C3 SHANK1 TRPM5 BIRC7 NMNAT2 OPN4 CPEB1 KIF17 NUPR1 NEURL1B
